Gene lists read by software from the paper's tables and supplementary files (Rummagene). Names were converted to human gene symbols, whatever the organism studied; row order is not kept.

Genes (5): BECN1, LAMP1, MAP1LC3B, SQSTM1, TFEB
Column: KAUP_17_1760014.nxml--Antibody

Paper: PMC8204969
